Paper: PMC10886138
Source: Rummagene, which extracts columns of genes from supplementary tables. Genes are given as human symbols even where the study used another organism, and not in the table's order.

Column: animals-14-00532.nxml-Table_A1-Gene_Name
Genes (40): PDE1B, PDE7B, VIPR1, CNR1, SLC6A4, ENPP6, CIITA, PDE11A, SMYD2, FOSL2, PDE3A, NLGN3, CD69, MC5R, DNAJC12, ADCY1, MOV10L1, PDE8A, ADCY5, TTC28, KMT2A, SACS, GLS, AKAP6, CAMK1G, ADORA2A, HTR4, IL22RA1, CTR9, DUSP4, MRTFB, RPL4, SRGAP3, MEOX1, TFRC, PDE5A, GRM2, PDE1A, MGA, CRHR1
